Source: Rummagene, which extracts columns of genes from supplementary tables. Genes are given as human symbols even where the study used another organism, and not in the table's order.

Genes (8): TCEAL1, E2F4, MVB12B, LTBP3, IGF2, RUNX1, KPNA3, SOX4
Column: main.nxml--Neighboring_coding_genes

Paper: PMC9361211
